Paper: PMC4106984
Source: Rummagene, which extracts columns of genes from supplementary tables. Genes are given as human symbols even where the study used another organism, and not in the table's order.

Column: ijc0135-1625-sd1.docx-1-Gene
Caption: have been described previously4 but details are also provided in Supporting Information (Supporting Information **Table S1**)  Supplementary Information
Genes (5): CASC3 IPO8 PARP1 PES1 SDHA

Column: ijc0135-1625-sd1.docx-4-Model_name
Caption: have been described previously4 but details are also provided in Supporting Information (Supporting Information **Table S1**)  Supplementary Information
Genes (18): ARID3A CREB1 ELF5 FEV FOXI1 HOXA5 INSM1 NFATC2 NFE2L2 NFIC NR3C1 RREB1 RUNX1 SOX10 SOX9 SPI1 TBP TEAD1

Column: ijc0135-1625-sd1.docx-5-Model_name
Caption: have been described previously4 but details are also provided in Supporting Information (Supporting Information **Table S1**)  Supplementary Information
Genes (17): ARID3A EBF1 INSM1 NFATC2 NFKB1 NKX3-1 NR3C1 PBX1 REL RELA SP1 SPI1 SPIB TBP TBXT TEAD1 TFAP2A
